Paper: PMC5410061 (part 8 of 13)
Gene lists read by software from the paper's tables and supplementary files (Rummagene). Names were converted to human gene symbols, whatever the organism studied; row order is not kept.

Column: 12864_2017_3719_MOESM9_ESM.xls-Book3_Specific_genes_WB_vs_RC-Unnamed_8
Caption: (BSMGs). Between WB and LD, 2,155 and 1,843 specific peaks were found, representing 2,846 (1,452/1,3**9**)  data 7. Different peaks related methylated genes among three breeds. (XLS 1836 kb)
Genes (1946): CBLB TOLLIP FAM78B CA2 DIP2B TRIM47 ARL6IP6 OLFML2B ADORA2B TRIM21 IKBKG PLA2G12A SMARCD3 TSLIG3A GNAS ANPEP ETS1 ALKBH3 RAMP1 LYN BCL9L CES1 HMOX1 RFLNB ZFP36L1 ZC3H14 RGL1 PALM BGN GLUD1 RWDD4 CA3 SFRP2 FLOT1 EIF2AK3 CSNK1D DST ZDHHC5 ATP1B4 VIT MIEN1 ADIPOR1 FIBIN ACADS PARP8 PPP1R12B SP2 ZNF691 CSGALNACT1 ATP6V0C EIF2B4 GPKOW MACF1 RPS6KB1 PFDN5 DLGAP4 STIM1 DNAJC11 SPR DCAF1 PRICKLE2 TTC28 TBL3 ANKZF1 RHOG RRP7A WNK1 MMP2 FAM180A SACK1G PARP1 ANKRD40 NTMT2 MSN KLHDC8B PEAK1 PTMA PHF12 MACROD1 TUBGCP2 SELPLG SMYD4 PYGO1 SLC1A5 SYT12 RNF217 OGFRL1 DTNBP1 SLC25A20 XTBD1 ARL1 PER1 ANKHD1 FASN HDGF TRAP1 RPRD1A RASAL2 FNDC1 MEF2D ABCF2 ZNF154 RAB32 POLR3GL MAPK4 NHSL1 CDC50B SMAD7 COX19 NTN4 TMEM53 MORC2 GPX4 RIN3 GABARAPL2 AXL DESI2 RBM17 SZRD1 ARMC6 TFPI2 PAMR1 ZSCAN12 SETMAR LITAF NOL9 TRARG1 SHROOM1 TMEM145 PABIR1 S100A16 IDH3G EHD1 NTHL1 CAPN5 SMIM15 AGPAT1 TMEM134 HK1 TRPC4AP DUSP7 AKAP8L CHKA VCAN UBE2G2 N4BP1 TAF15 DARS1 ILK MTDH HOXD8 PRPSAP1 KCNS3 LENG1 KIF7 CTSZ DCTN1 NSUN4 IL17D RAB3GAP1 MLLT3 FOXJ3 DBI FRY DOHH HCFC2 GOLM1 LRRC24 POP4 PFKFB1 CCAR2 RBM25 RRP8 PRRC2A RNF5 MEOX1 CBARP PTCD3 RCSD1 KCTD12 ISCA1 XK AK1 RPL31 ZNF671 DUSP16 LAS1L RAB8A JPH1 ADGRA2 AK2 TEFM CHD4 RDH5 USP19 FXR2 SCN4A ABI1 GFOD2 SIX1 KBTBD4 GSE1 ASXL2 CIDEA PODXL MFGE8 CCDC9B CRTC3 DEPTOR RASSF10 RPL13A POMC RAMP3 SLC39A13 ZNF48 HAGH SCAF1 HIVEP1 TNFRSF1B CA14 MSL1 TTC4 CRLS1 CHST13 DHX34 NDUFB6 ADPRHL1 CHTOP ZSCAN2 ATP6V0D1 STRIP2 DZIP1 ARHGAP21 TNS3 ERAL1 ZSCAN20 JCAD SBF1 ZNF276 KCNK13 NUDT4 FBXL19 GCHFR TINAGL1 ACY1 PDHX CTTNBP2NL DUSP6 CHRDL1 CD34 ZNF408 USP54 USP39 BRD3 ATG13 PDHA1 WNK2 IGSF3 P3H4 TNPO3 GPAT4 TPR TNFRSF12A TDP2 CNKSR1 KDR KLHDC2 PRR5L DEGS1 LRRC8B FBRSL1 NIM1K STARD7 CCNK GRHPR ECM1 ACTC1 SLC16A8 TBC1D20 RNF157 TFEB CD44 SAT2 PGAP6 GAL3ST4 HEATR1 SENP6 PKDCC GIMAP6 ZDHHC1 SIPA1L2 SNAPIN FJX1 ARHGAP25 PMVK TGFB1 MMP11 TRIM39 DCHS1 HCFC1 COL6A3 PET100 GRIP2 WAC POLG PRKAG3 AGT AEBP1 CCDC107 EFEMP1 TIGAR NDUFV3 EWSR1 UCP3 OPRD1 NFATC2 PDIA4 CDKN2C ACE2 SEC24A CAMTA2 JMJD6 TNIP1 DIAPH1 STX10 RPP40 F3 OSTF1 HMOX2 PLK2 DHX29 SLC25A30 DSE PPP4R3A TIMM50 MYOZ3 KIAA1217 METTL13 NOSIP ANKRD17 ACTN4 IGFN1 LYST RORA MGMT BSDC1 KIAA1671 EBNA1BP2 TNFAIP3 RPS19BP1 ABCC5 GGACT RRP12 APOA1 SMC1A NDFIP2 FDXR ADAM33 FRAS1 COL4A1 RASD1 AIFM1 LMAN2L ANKS3 MFSD6 HSPA5 EVI5L COG8 ARHGAP31 MAMDC4 EGFL7 UBE2L3 DENND4B VLDLR RALB ADAMTS1 ITSN1 EIF4A3 TSPO IL1R1 LRCH3 ABCF3 PPP1R1B THAP1 SGMS2 DDX54 PSMC3 HUWE1 LMNB2 GIMAP4 RAB23 ZSCAN29 MSMO1 DDRGK1 HOXA7 MFN2 TSTD2 MON2 SYTL2 TBC1D9B MYH9 NACC1 LYAR ELOB DDX46 RIPK1 MYLK2 RAP2C INO80D APBB2 BTNL9 AKT2 SFRP5 LRP11 RNF40 PRELP XYLT2 BMP1 PRRX2 BAHD1 RILPL2 ATF6B PACSIN2 NENF LACTB MIDN ATG14 PEX13 PCYOX1 CLN5 ZNF428 ECHDC3 TUBB4B APEX2 GPA33 UBE2A GPX7 MAFF ARPC1B FOXRED2 TBX2 PRPF38B MOGAT2 NYAP1 GAB1 MICAL3 KY CHD7 POU3F1 VGLL2 CLK3 PIK3CA DDX23 SF3A3 CDK16 ANTKMT SP1 PLIN4 BACH1 ADAR ETFB ACTR1A FBXW4 COA6 SORBS2 PKN2 CYBRD1 MAPK8IP3 BRD4 TUSC2 SOX17 GUCD1 ATXN2L EIF4ENIF1 PGRMC1 FAF2 WIPF2 GASK1A PHF2 PHF23 TSPYL2 CRTC2 HES2 ICAM2 TWIST1 EGLN3 PRUNE2 RCC1L STEAP3 FCHSD2 PSMG1 CREBBP MAN2A2 AXIN2 BSCL2 B4GALT1 VHL IGF1R WDR97 ZNF609 RAD23B UBXN1 SC5D MRFAP1 PPFIBP1 EDNRB PLAUR HYOU1 VPS13A RAB1B NPTN GSTZ1 SH3GLB2 TMCC2 BLOC1S2 PCNX1 ANGEL1 SHOX2 DYNLL1 PHACTR4 RTF2 KCNN1 TNXB GAB2 PSPC1 CNOT12 POSTN SPAG7 PLCD1 TRAF3IP2 COL4A2 PITRM1 EPS8L1 BCLAF3 CDKN2D LPAR1 SUPT7L NELFCD GNA13 ACBD3 ZNF511 TCOF1 SH2B1 TBCCD1 SLC25A1 CALHM2 MYL9 DHRS11 CSRNP1 ACLY APCDD1 CCN2 POU2AF3 WASF2 TRIM55 PLEKHA8 HPS6 IDH3B APOL6 CTNNA1 GPS2 ZNF366 MYBPH GPN2 NELFA GRWD1 PPARG KLHL21 ZBTB41 TGIF1 NRARP IFNAR2 FBL NRP2 NUDCD2 PLEKHG5 RAB3D MACO1 CTF1 HES1 PPP1R3F ELK3 PRMT2IP S1PR2 PEG3 OBSCN ZNF689 XRCC6 SH3D19 AFAP1L1 SCAMP3 ADAMTS15 PPARD MAVS RTCB CIB1 KIAA0040 SEC63 KLF3 PLIN1 REXO2 REXO4 KNOP1 ZDHHC8 CCDC89 NOCT ATF3 BRMS1L NFKBIB ATP9A PRKAR2A ARHGAP24 SLC38A3 USF1 SNAP47 KCNK5 SLX9 TBC1D2B PSMD4 KIF1B CLK2 SUPT5H MICALL2 TET2 CNN3 ZNF652 CHST1 SUN2 KCTD2 MAP6 HOMER2 FBXL12 SNX27 SRL SMAP2 G6PD MUS81 IER3 NUDCD3 ALS2 ACADL ZSWIM6 MTMR4 MRI1 WRNIP1 HINT2 VASN PEX5 GINS2 PPP6R2 PLEKHM1 EHD2 NUDT14 ZNF641 PDE6D DHCR7 GOLIM4 CTNND1 ZMYND8 LRRC42 AP5Z1 ELAC2 VPS37B MSANTD2 NOS1 IVD DACT3 LBX1 CHD9 VPS53 TIMM22 UBA3 SPP1 ARRDC2 VGLL3 FBXO11 ARID5B ZBTB2 TMEM51 CIC CRKL TXNDC17 DLAT RILPL1 TP53BP2 HNRNPA3 STAT5A PTGER4 KIZ MLXIP HDAC5 COL5A3 EXOSC7 SNRNP27 SNRPD2 RCN1 USP43 SLC39A9 RHOC DDIT3 USP2 NR2F2 ERC1 PIP4K2B ATF7IP NEURL2 JAM3 SSH1 ADAM10 TM6SF1 SYNPO2L DUSP1 PLXND1 RBM38 SYDE2 COQ8A LIPE C1orf174 SOCS5 TST NKAIN1 NSD2 LENG8 TARBP1 DDHD1 PARM1 MIER2 GALNT16 NR4A2 UBE2Z FBXO32 TRMT6 DCAF7 CHCHD1 ST3GAL5 RIPOR2 DMPK MYCT1 MAN1B1 JAGN1 SMIM5 PCBD1 PLAU TXN2 VPS11 WBP11 ZFY TIMM8A RDH16 RIPOR1 ADAMTS5 VPS9D1 PCGF2 LDLR KCTD20 TNFRSF17 GLT8D2 ZNF274 PHAX PRR16 NEURL1 MTFMT SRSF6 AGAP3 RIOK2 ZBTB4 ADAMTS2 CPSF7 IKBIP MAU2 XIRP1 TINF2 NAGPA ZNF618 MRC2 SH3BP2 EMILIN3 TSC22D2 LGI4 ABHD11 MYH11 ATG16L1 MRPL17 ZZZ3 ERF SLC2A12 SERPINF1 NASP VANGL1 CAPZB MAP2K7 MBP NSD1 HOMER3 ECHS1 SETD3 EFHD2 BCCIP NFAT5 TIMM44 ZNF410 SCN2A CCNDBP1 BOK RCL1 PC ARFGEF2 DOK5 CCNL1 PIGO COQ6 DPCD RHBDD3 ACTR2 SEMA4D ROBO4 WRAP73 POLR3D TESK1 BRD2 LIMA1 CARM1 MPND PECAM1 INO80E COL14A1 ST6GALNAC6 CD248 SLC4A1AP C19orf53 GAS7 FLNC FRMD4B ITPKC TCEAL1 TBX3 TMEM160 MLLT1 VPS51 HIPK1 ATG4A PEX11B MITF FLT1 ADGRG1 APPL2 CALCRL PEF1 MADD GHR ANGPTL2 SART3 C8orf82 EXOC7 EEF2K MSL2 RAI14 ARID5A SPSB3 KTI12 FYCO1 GOLGA4 ZNF333 KAT5 N4BP2L2 RBM10 POLR3H GLRX3 LAYN WHAMM CARNS1 PREP SLC16A5 CHST15 BAZ2A MED17 SETD5 EFNB2 FBXL7 KMT2D TSR2 MAPK1IP1L ELP4 ANKH THTPA HR RPS6KC1 EMC8 LMCD1 LMAN2 PABPN1 TMUB1 SPTB AMOTL1 GEMIN5 FAM78A RAB11FIP4 SAP30L ARHGAP27 EPAS1 ANP32B MARVELD1 TASOR2 CSE1L ZBTB44 TOMM22 PRMT1 EI24 SIGMAR1 C2CD3 MAP2K2 DCTPP1 ZNHIT3 DNAJB6 APOE PIP5K1A PLAGL1 SLC35F5 SND1 SRP68 LEO1 EPC1 SH3BP5 SYNJ2BP DHRS3 COPS3 MGLL HOXD3 LRATD2 ZBTB9 PHKG2 ZBTB17 RRAGC PDCL3 BAZ1B PRRG1 LARP4B IFT38 WDR24 NDUFS3 DCPS FLYWCH1 ARPC5L SSU72 WIPI2 CHMP4B THAP9 RBPJ RABEP1 NOTCH4 NRROS PRXL2B CAV2 B3GAT3 EMSY SLC68A1 PCOLCE MVP IAH1 ENPP1 BAG2 RB1CC1 GSTK1 HMGCL MIF CNOT4 PIN4 BIRC6 AUP1 FOXK2 TSC2 PTPRM FAM193A TSHZ2 HDIP1 SLC25A6 TWIST2 MYBBP1A SLC10A3 KLF11 EDEM3 TPPP3 CMPK2 CCNT1 TADA2B RAP2A FEM1B MAP1LC3B DBN1 NHERF2 TPP1 CLN8 DEK NCOA1 HSF2BP FGF18 KLHL30 TMEM59 TMEM167B LRRK1 PEX11A TSEN34 POLR1D SBK1 MAGI3 SNF8 GARRE1 HIVEP2 NCOA6 IFITM1 ASXL1 SMARCD2 GJC1 ARIH2 DLG5 ME3 KERA CPSF1 ATRN SLC2A4 PIK3C2B PHLDB1 VWA1 LZIC DSTYK POLR1A KMT2E STK25 ASB10 SCARA3 RAB28 FAM110D THY1 ANGPT2 ABLIM2 PTGFRN MAGIX TRAF6 XPO6 SCYL3 FAT1 MED13L DGKZ AGFG2 DNMT3A SPARC ACBD6 NADK2 ZNF777 DHPS BIN1 SPNS1 PRDM4 OSR2 UBALD2 PPP2R1B NHERF1 RBM20 MON1B ZFP28 CRAT MRPS7 MDH2 ACSF3 LRRC20 CDIP1 ZBTB11 ZNF385A ALKBH7 INVS ZNF697 MRPL15 C10orf71 PI16 LYPLAL1 BICRA PLD2 ANAPC2 NEK9 OSBP SDR16C5 HOXB3 RCN3 SHARPIN CACYBP C19orf47 YKT6 SYPL2 CCDC86 LIN54 DENND2A HOXA6 RFLNA MACROH2A1 DECR2 PELI2 LTO1 USP5 DUSP28 LYSMD1 BEST3 MRPL9 VGLL4 MIB1 SOCS2 NOP16 HSF1 UBTD2 PPP2R1A CDH11 RBM22 FBXW5 NRDC CCM2 MMP14 DNM2 NUDT18 ITFG2 SCRN2 DGCR8 ALG2 SMAD2 PHRF1 WDR13 NUP153 SETD2 KHK WDR55 MYBPC2 ELMOD3 TRAPPC9 ATP5ME DHX16 TTC36 SETBP1 ZHX2 COL6A1 ACSS1 ABHD17A FRMD8 ITSN2 AKT1S1 RASL11B TACC2 HMCES PRKRA DRAP1 TRAF2 TBC1D16 ACKR3 BCKDK NME2 UBE2Q1 S100B AZI2 ESS2 HRC CFL1 DDR2 TTYH2 RAPGEF1 USP53 KCNC1 NUB1 IPO9 B4GALT3 PSMG4 CH25H MRPS33 RAD9A CEP164 TRIM41 AGPAT5 MAPKAPK5 AIMP2 API5 RAB11FIP3 PTTG1IP MED7 GIGYF2 TPM2 CAAP1 GANC YEATS2 CCDC88C BCL7C POMGNT1 PI4K2A FOLR1 CACNB3 BTF3 AMFR MRM1 INSR RDH14 CHMP1A PODN COPRS CFD PXYLP1 NPEPL1 ARID1A WDTC1 C14orf119 SNCG TNNT1 HOXD1 SORBS3 ZFTA UBQLN4 WTAP ZNF174 KCNN3 MED27 FKBP2 ABHD15 GARIN5A PCOLCE2 ZNF862 FAM43B CYB5R3 GBA1 KLHL29 BLTP2 HSD17B8 CACNA1S RGS14 PPP1R12C CACNB1 PTAR1 RALBP1 SH3PXD2B TENT5A MBTPS1 RRP9 PCYOX1L BCAS2 KDM6A IMPA2 C7orf25 DPY30 LRG1 OXSM CLMP URM1 CDC37 TNS1 DDX28 PIM1 SPHK1 NAV1 TPM4 AIDA ZNF384 FKBP4 MGAT3 SCD MAX TSPOAP1 LLPH PPRC1 CLTC APC RSRC2 RAB3IL1 TSG101 GPC1 PRCC CIRBP CIZ1 PTPN21 DIPK2B PPP2R5B UPF3B SLCO3A1 ACTN1 CHAF1A FKBP8 NRDE2 MEOX2 RAPH1 TRAPPC12 TBCD TCEANC2 GPC3 PNPLA3 FYN TOR1AIP2 MRTFA EZR MYO18B TAGLN THBS2 MCOLN1 TNS2 CANT1 TTI1 PPIH THRA RIPK2 WASHC1 ANKRD2 NCAPD2 SAFB2 DPT FHOD3 DNAJB11 COL6A2 INO80 FUT4 GRB10 TPM1 MAPKAPK2 MEMO1 TGFB3 OAF ZNF710 GNG10 ZSCAN26 MPLKIP RBM33 CYB5D2 SPTAN1 F2RL2 IGFBP6 ID1 PGM2L1 NOLC1 ZIC1 METTL14 ZFP30 GORASP2 FAM13A HNRNPF POLR3K SELENOO FAM222B PQBP1 CD63 SDC3 ATG12 NR1D2 MX1 UFC1 MOB3C HSPA2 PTPMT1 ZFYVE28 AMBRA1 C2CD2 VKORC1L1 UBE2QL1 CSGALNACT2 GADD45B TRAPPC5 MBD2 TARS2 CXCL12 WDR6 ORAI1 BLVRA FXN GTF2F1 MTCH1 RCOR3 BAHCC1 BNIP3 LMNA MYH7B FAM50A PRKCQ SPI1 SLC25A45 ARRB1 FAM53B PLCE1 DDX11 LETM1 GSKIP RUFY1 SGCD ZKSCAN5 HYAL1 NFYC THPO MED13 ELAC1 SLC35F6 TRIM66 NMRAL1 SLC25A36 LNX2 NFE2L3 ANKRD16 CLPP NCAPH2 PSMD13 POLR2C FZD6 MCM3AP MTX2 TNFSF10 SMIM8 HLCS PGD LUC7L3 ENTREP1 CCDC25 MAP3K14 RYR1 SFRP1 COL5A2 AGAP1 AP4B1 CCDC61 OGT RNF7 SCARB2 ZBED5 TFIP11 MEF2A NSFL1C ZNF668 JADE1 EXOC4 CCND3 ZEB2 IQSEC1 NAPA CTDSP2 TSLIG3C NCOA3 KCNJ8 ING2 GCLM FBXL6 SNTB2 FUNDC1 JAG2 NAA60 NPR2 HLF LAMTOR2 DDX17 B4GAT1 WSB2 ARHGEF2 GRB2 TMEM131 CHST7 GZF1 HINT3 BCAP31 VCAM1 CLIC5 GTF3C1 PHB2 ST13 ZNF653 ARL4D NFIB LRFN3 MYO1C RAD54L2 YIF1B CCDC102A ZC3HC1 ADGRD1 ARID1B EXOSC1 FOXK1 PUF60 BDNF DCAF10 CREB3 MYC B3GNT3 NSD3 ANKRD39 TP53RK ARL2BP ANGPTL1 DHRS4 ELF1 STX11 GSTO1 CECR2 ZNF839 EFS HGSNAT WBP2 NIP7 MPZL1 MICALL1 PPP1R3B PELI3 INF2 EXT1 NFKBIA NUFIP2 POLR2M ODAD4 USE1 SGCA SFT2D1 RAB8B RIC3 LOX MOB3A CACTIN INPPL1 CHPF2 NR1H2 CTIF PKD1 CDS2 ARX PPT2 PM20D2 GOLPH3L BCL2L2 PIAS3 KIAA0408 CBR4 BCL3 ABRA FAAH UQCRC1 RPL13 MSTN AIP SH3GL1 KLHL28 PYGL MED1 TAOK2 POU6F1 METTL21A SYNRG CORO6 DUSP10 FN3K COL3A1 PDLIM3 NCOR1 NEDD4L DNAJA2 FUT8 SRSF9 SVIL THUMPD1 SLC25A28 EIPR1 EIF5B CLUH PODXL2 ELOVL6 PKMYT1 DACT1 SMTNL2 ARAP3 PPP1R13B PGBD1 FAM193B PRRC2C STARD3 MYSM1 SLC20A2 FUNDC2 KDM8 FRMD6 SHC1 ARHGAP1 SMTN CWC22 ASB1 MTCL2 AP2A1 TRIP12 FAM3A HES6 NSUN2 RFFL POLR3F EIF3A KDM3B AQP4 TANK EBF3 SAE1 MXRA5 LAMC1 GGT5 GMPPB ESF1 MMP19 C1QTNF1 CBX4 ERLEC1 SNIP1 COX5B ZXDC CASP2 EGR2 AQP7 SLC60A2 TM7SF3 BUD13 CACNG6 AKIP1 CYP1A1 ADCK2 KLB ZNF395 LRRC8A FARSA ZC3H4 ALKBH5 FLOT2 KCNH2 BET1 ALKBH6 SMARCD1 PTGES2 COX6A2 COL5A1 SF3B2 OGFOD1 DDIT4L MYLIP COPS8 BCORL1 COA7 NDUFA8 DENND5A RBP4 HSD17B10 RYBP RNF135 IFIT5 NCOA5 LDHD LSS THOP1 AFTPH MDC1 MXD3 GNA11 KLC2 MED12 PSMD6 FKBP5 SLC25A25 ANAPC11 MXD4 SEC14L1 NIPBL CALD1 ELK4 IGFBP4 MARK1 HDAC6 RRBP1 ABHD17B CIAO3 FIBP DVL3 FAM20A MTRFR UROD METAP1D HOXA3 LRRC14 GAS6 RPL36A SLC25A29 TTLL1 WDR82 COPS9 FASTK BAMBI PDGFC ARL4A NT5C3A SOWAHB SRM CDK10 GGA1 FDPS ATP6V1F VIPR2 LAMP1 TLN1 EN1 ELOVL5 DHX9 CYP27A1 CIART MRPL43 PEX19 LMTK2 LYVE1 PTPRCAP DZIP1L TNC NR1H3 HOXC6 CEP19 IGSF9B TAF11 SUGT1 IL13RA1 DAGLB CTCF EHBP1L1 G6PC3 SMYD2 SOD2 CTR9 TIPARP HSPA12A RARRES2 RNF19A SAP18 NAIF1 PNN TTC33 ARHGEF10L CD40 GALNT15 MCAM RIC8A KDM2B DALRD3 FUCA1 CANX PSMB6 AP5B1 TASOR CARD19 MRPL38 PEBP4 PPM1A SLC31A2 DNAJB2 RAB22A CALCOCO1 PALMD POLDIP2 NDUFA10 ICOSLG FAM89A PACS1 SMARCA2 BMP6 IRX3 BCKDHB NR2C2 CUL4A HNMT ARHGEF11 RETREG2 EXOSC6 PAK1IP1 CHMP6 MYO19 KLHL24 NNAT GATAD2A DVL1 SIRT3 AQP11 ATP5IF1 CFAP298 PRPF31 USP8 KLF5 GNB1L TSC22D3 HNRNPUL1 TBKBP1 TERF1 CBFA2T3 PLAAT3 TBC1D5 REX1BD DAZAP1 CENPV DMRT2 IKZF2 CC2D1A MESD COLGALT2 MIB2 FUS CD83 DDX59 MLXIPL TRAFD1 ARPP21 MGME1 DNAJC28 MCL1 DNAJA3 TKT MAP4K4 LAMTOR1 HELZ CCN1 FOLR2 ABL2 CACFD1 CHORDC1 OBSL1 TALDO1 GNPAT RGS1 RCOR1 AOC3 DHCR24 E4F1 CCNYL1 NSUN5 KMT5A PTPN1 EMC6 ACKR2 CSKMT GALNT11 RNF128 LDB1 ZNF423 ERCC4 STK10 RNF6 USF3 AATF ITPKB B4GALNT1 HIRIP3 COMMD4 FAM131C SLC2A8 APLP2 ZNF398 ADPRS KAT6B TMEM205 ZGPAT GET1 ALDH6A1 SEL1L NUDC BRPF1 DAB2 DLL4 CNPY3 ELK1 DDX47 PLXNA3 CHD2 MON1A CCL21 PTGIS YTHDF2 SF1 ALDOC SWI5 SUMO3 C9orf78 PMM1 SPPL2B SCCPDH PSME3 EMILIN2 SLC25A4 TUBB2B MED15 RPN1 ADGRL2 FEZ2 RETSAT MUL1 CLPTM1 ARVCF YWHAG HINFP REPS1 KLF4 PRMT5 HSPB8 RIPOR3 C1orf50 TMEM214 FZD4 LURAP1 SLC16A1 CPD MRPS5 SYT3 NOP14 NUCB1 ZFAND2B JARID2 BTBD2 TMEM109 EHMT2 PHPT1 HDLBP TRIM72 PRADC1 TCP1 EIF4G3 SSPN MXRA8 SHE TMCC1 PKD2 SRSF1 EPHA2 ZNF282 ADNP2 THBS1 AZGP1 NARS1 RHOU KIF1C CTSH BCAM RELCH UCK1 CD33 CDH15 RUSC1 USP20 KIAA0232 DHX36 PDCD5 CHCHD5 MAML1 LMOD2 PSMA7 PHACTR2 TBCB NDUFB8 UPF2

Column: 12864_2017_3719_MOESM9_ESM.xls-Book3_Specific_genes_WB_vs_RC-Unnamed_9
Caption: (BSMGs). Between WB and LD, 2,155 and 1,843 specific peaks were found, representing 2,846 (1,452/1,3**9**)  data 7. Different peaks related methylated genes among three breeds. (XLS 1836 kb)
Genes (597): WDR33 PHB2 TNIP1 CIRBP PM20D2 FSAF1 TSPAN4 MFGE8 TNS1 HSF1 MMP11 UBE3A MYBBP1A CAPN1 TTC4 DLAT VLDLR ST6GALNAC2 CNOT7 MRPL17 AGPAT1 POLDIP2 TMCC1 USP2 AOC3 ATP1B4 GCHFR LIPE GPS2 SOX17 BCKDK DCPS MACROD1 KCNK13 MAP6 PFKFB1 PRPF38B TRARG1 B3GNT3 TMEM134 CCDC8 STRBP LRRC24 SMAP2 SNRPD3 EBAG9 KBTBD4 FZD4 PRKRA GHITM CYCS APOE PDLIM3 SGMS2 AIP IVD CLPTM1 NADK2 PAIP2B RNF4 NUDCD2 TYK2 PKN2 PIN4 CD63 MRPL55 OSBPL11 FXYD1 SDCBP2 TPPP3 GRK3 ATN1 COL6A2 TPM2 POLR2C PHKG1 PAK1 TNNT1 EFHD2 NUDT4 BGN RPL31 PDCD5 AKIP1 THBS1 DNAJB9 MAP2K2 EIF4G1 MUL1 SAT2 EHD2 RNF7 OAF FOXO3 TSPO FXN HP1BP3 PGF SF3A3 PPT2 LITAF PCYOX1 TSR2 CFD CA3 FBRSL1 DNAJA3 VKORC1L1 AKT2 CDK4 IKBIP TDP2 EGFL7 CACYBP MTX2 CDC26 MEMO1 MMP2 MACROH2A1 SAE1 ARMH3 SLC25A4 CBX1 FLNC TAF11 NFAT5 IDH3B MED7 RABEP1 HINT3 MLXIPL FEZ2 DENND2A EHD1 MDH2 HRC MTREX EPB41 FBXO11 LRRC8A FLOT1 SDR16C5 RPRD1A SPAST PTTG1IP PSPC1 AP1B1 RYR1 DUSP1 PLA2G12A TKT DAZAP1 RHOC SH3D19 ETFB SMAD2 DARS1 SRSF1 SFRP2 DCUN1D2 SLC16A5 COL6A3 TFIP11 CACNG6 TSG101 PDCL3 ARCN1 CYSTM1 SLC25A20 ELP4 ENTREP3 S100A16 MTDH TXNDC17 SFRP1 ALDH6A1 ATP5IF1 ACLY GLUD1 AIFM1 UBE2A AEBP1 GGTA1 B3GAT3 GET1 JAGN1 AIDA CCNDBP1 GSTO1 GRWD1 SLC38A3 SMYD2 DLG5 RHOBTB3 HOXA5 SLC25A28 SLC1A5 TMOD4 FBXO30 CCDC61 PEBP4 PIGO SEC63 BECN1 DYNLRB1 RPL36A SRSF9 PRPSAP1 CANX NUFIP2 TSLIG3A MAPKAPK2 ACBD6 PLIN1 SLC35E4 MAFF RAD23B IRX3 DECR2 POLR1D GABARAPL2 DTX1 CCN2 ANAPC11 TRAPPC5 PTGFRN PCBP4 RETREG2 PRPF31 KIAA1614 ATG12 BRPF1 KLHDC2 CC2D1A DEDD2 USF1 NELFCD NEK7 COPS8 STX11 TOMM22 ANGEL1 MLXIP DCHS1 COX5B MAPKAPK5 BCL7C AIMP2 PET100 GPN2 CNN3 ID1 PIP5K1A ECHS1 MPLKIP TM6SF1 MRFAP1 SMARCD1 LETM1 AGPAT5 SMARCD2 BIN1 CSNK1E SCD MON1A KCNN1 ABI1 CDKN2C ABHD13 FKBP5 SDF4 SLC25A29 PLCD1 CCDC47 AP5M1 RPL21 MIF SRSF6 THOP1 HOXD1 DNAJB11 ATP6V0C IGFBP4 SLC35F5 FUNDC1 GRB2 ARF1 CLTC EIPR1 ACADL SMAD4 EDEM3 SNAPIN MTCH1 IL6ST DHRS4 FOLR2 SPTB ZNF706 ELOVL6 HMCES UBXN1 MIEN1 FKBP4 AK1 PTGES3 CTNNB1 EMC6 THY1 ILK SRP68 ATP6V1F CLN8 METTL21A PGRMC1 PLK2 TMUB1 HSD17B10 ITGB1BP1 WNK2 ZRANB1 CALHM2 NTHL1 SPAG7 ACSF3 DHPS MAN2A2 MPZL1 CROT TRPT1 LRRC20 SAP18 BCAM ESRRA CTR9 ZNF697 C9orf78 MRPL9 TNC CIB1 CRLS1 ATF3 SETD3 CREB3 THUMPD1 SCARB2 ZC3H14 XK MAP3K3 CHCHD1 RAB1B RNF185 ATRN PEX19 JAG2 EXOSC7 RERG PTCH1 CDS2 LIFR PRELP PAIP2 ACY1 TNFRSF12A ELOB PPARD RAP2C SEL1L NIM1K HSPA2 CD83 UCP3 SLC2A4 MAP1LC3B SPNS1 SOCS2 ALKBH7 PALMD SLC60A2 HNRNPF BDNF DBI WIPI2 RALBP1 DUSP10 COX6A2 NTF4 WDR13 TERF1 CCNYL1 ZFPL1 GGNBP2 RIC8A RNF144B RRAGC GNPTG XIRP1 FUS DHX36 NDUFB6 PRMT1 COA6 MDM2 ZFAND2B RTF2 ZBTB47 BRD3 DENND4B GCLM NDUFB8 RCC1L CCN1 PSMG1 CALM1 EEF2K WSB2 CCNG2 PSMD13 FAM50A IKBKG ARL1 KCNN3 PIGQ HCFC2 BRMS1L ILF3 PDHA1 MMP14 GNAS UCK1 C11orf68 PRMT5 ABL2 NCBP2 CCDC142 SIX1 DPY30 MIB2 PHOSPHO2 ANXA11 TCEAL1 PKM MRPL43 RAB22A SCAMP3 SGCA PER1 FH GNG10 VAMP8 KLC2 DENND2B STRIP2 RNF5 SLK MYC FARSA KCNJ8 RSRC2 CHST7 WHAMM ZBTB44 PODXL API5 ACTR2 TMEM59 PI16 SOD2 ACADS AGFG2 ANKRD39 TRMT6 LNX2 WDR47 TBX3 RNF111 STK25 MRPS7 ZKSCAN5 SNX27 NDUFA8 CEBPG TFPI2 CA2 PQBP1 GNB1L SUGT1 VWA1 ASB1 CHMP1A KHK DCAF10 PIM1 USP28 CRISPLD2 DHRS11 PPP1R12C TPM1 FASTK INPPL1 ARMCX3 RDH14 SNF8 PPP1R3F GSE1 DCAF7 NRBP1 FAM3A RAB28 DMRT2 RNF128 GPX4 OSTF1 MYO18A PRADC1 TINF2 SNCG ZNF710 ST6GALNAC6 PHF23 COPS9 DESI2 FHL3 DUSP16 ACTC1 TAF3 NARS1 ATP6V0D1 TCP1 CRKL GMPR2 ZCCHC14 HECTD1 PCOLCE PARK7 CBR4 DEK PCOLCE2 TUSC2 ABCF3 NPTN PTPMT1 MYBPH POPDC3 CTSL CRAT PLIN4 PLAAT3 SFRP5 FIBP PHF20L1 ANKH TIMM8A HSF2BP SOCS5 PRXL2A ANPEP SLCO3A1 YTHDF2 EDNRB LATS1 CAPNS1 TRIM39 RWDD4 ABHD17B FBLN2 SCN2A TMEM214 PPP1R12B PRKAR2A TBC1D16 CTSZ BCAS2 LYSMD1 PSMC3 CD248 BET1 CAAP1 SBK1 SPR DOHH ANTKMT TBCD ANKRD40 USP5 YKT6 FOLR1 CLIC5 GORASP2 DNAJA2 H3-3B C19orf53 GCLC ANKRA2 CSK ST3GAL1 MAPDA

Column: 12864_2017_3719_MOESM9_ESM.xls-Book3_Specific_genes_WB_vs_RC-Unnamed_10
Caption: (BSMGs). Between WB and LD, 2,155 and 1,843 specific peaks were found, representing 2,846 (1,452/1,3**9**)  data 7. Different peaks related methylated genes among three breeds. (XLS 1836 kb)
Genes (390): MRFAP1 RPL36A CCL21 RBM22 SNAPIN MGLL TRIM24 PSME3 NUDT14 HSPA5 GAREM1 DHPS IGFBP6 ZFAND2A ARL4A KLF4 COPS9 LRATD2 NCOA5 SNAP29 NUCB1 SLC68A1 ITM2C PCBD1 IGFN1 ETFB ANKRD16 SMC1A EXOC7 EFHD2 PPARG PRPSAP1 TBCB FAAH TBCD HAGH PPP6R1 CHRDL1 NDUFV3 SLIT2 HSD17B8 IAH1 BSCL2 KCNN1 LAYN FAM53B ENPP1 CLK2 SPI1 HINT2 PELI3 BACH1 HDLBP BLVRA EPS8L1 GALNT16 RTL5 ACE2 SGTA RCN3 ARHGAP1 ATP6V1F HPS6 PPP1CA ATF6 RIC8A ABRA B4GALNT1 SCARB1 MX1 TCEANC CDIP1 LMAN2L TACC2 MMP19 TMEM53 SUMO3 XRCC6 UBE2G2 ZNF697 MEOX1 MIB2 NUDT18 CBFA2T3 EIPR1 POPDC2 FAM20A PMVK TGFB1 MTFR1L MED27 LRFN3 MAVS NOP16 MCAM FAM50A TRIM55 CCNL1 KCNH2 TAGLN BCKDK CCN1 KLHL28 RNF157 ZNF263 SNED1 PABPN1 MAFF FUT8 TMEM101 NSUN5 PRRX2 DYNLL1 ZC3HC1 PER1 SLC37A1 TSPO EMC6 GGT5 KDM6A GIMAP6 MYH11 MXD3 PMM1 TALDO1 SLC16A1 DOK5 MAMDC4 RBM38 SGCA TARS2 BCL3 WDTC1 CNKSR1 HMOX2 TRAPPC5 TPST2 PLIN1 SH3GL1 ARID5A MMP14 FOLR1 NASP LRRC42 RILPL2 ACADS SLC2A8 PRRT2 VPS51 LMAN2 GPKOW GSTK1 PDE6D TUBB4B SLC25A36 NNAT EPHA2 RCL1 PROCR CD40 STN1 ATF3 RPL13A NEURL2 CHTOP FOXO4 ELOVL5 NAPA CD33 OGT ZDHHC1 BRD2 ARMC5 ZFYVE19 MLXIPL AIFM2 CHST7 AHNAK SMTNL2 TST METAP1D KMT2E P3H4 LAMP1 URM1 SH3BP2 RIPOR3 AFAP1L1 TYW2 VIPR2 TANK IFT38 NUB1 NME2 AUP1 TGFBR3 SAT2 POU2AF3 ZFTRAF1 PEX2 LAMTOR2 RDH16 TAF15 MIF PKD2 BGN CRAT ETS1 ISCA1 COL5A1 OSR2 UBE2L3 SWI5 ICAM2 TWIST2 APOA1 HDGF CES1 PCIF1 SFRP5 CFD TIMM50 CAMK2G ME3 COPS8 ARRB1 CALCRL TMEM109 MBD1 TPPP3 RALA G6PC3 DIPK2B SORBS3 TKT GHR METTL13 GASK1A AGPAT1 ALDOC FDXR EXOC2 BCAM PLAUR RAB8A RBM17 YWHAG USP5 AQP7 UBE2Q1 TAF10 MRPS28 TCEAL1 S1PR2 LTO1 GAS6 TRIM21 GNA11 CARM1 TSHZ2 TRARG1 FBXO32 AKIP1 MYD88 AGT UBQLN4 MGME1 RPN1 CDH11 ZBTB12 COL4A2 ZNF395 GPATCH3 CHMP6 STX11 GTPBP1 PRCC BTBD2 BCL7C MTRFR SLC2A4 VPS11 FAM78A FBXW5 SLC60A2 FYN AOC3 BLTP2 GADD45B GSTZ1 SHC1 PTPN1 GRHPR ZDHHC5 CYB5D2 ECI1 MAGIX UBE2QL1 TLN1 S100B MCOLN1 HOMER2 ZIC1 PAK1IP1 PREP NFIB HP GPA33 ZNF667 KCNJ8 LRRC66 NHERF2 ID1 PLD2 SACK1G MRPS5 SLC1A5 LBX1 MACROD1 NR1H2 F3 MCL1 CD34 NENF XIRP1 COL5A3 FUNDC2 RPL13 HK1 CD248 RHBDD3 GMPPB LSS LYVE1 BMP1 CUL4A RGS1 BTNL9 OGFOD1 ALKBH6 LRRC14 MMAB RAMP1 SCN2A RFLNA MRC2 DRAP1 EHD2 EXT1 GALNT11 CD44 PAMR1 MGMT CTSH COQ8A TXN2 MXRA8 VCAM1 C1QTNF7 NKIRAS2 MAP3K14 PPCDC DNMT3A LIPE KY BRPF1 MYL9 ATG4A MBP ACBD3 CACNB3 CREB3 MFN2 SLC25A25 HES1 POP4 FGF18 DEPTOR PSMD4 ITGA3 DEGS1 HIRIP3 ADPRHL1 POMGNT1 TTLL1 SNTB2 FAAP100 SIK3 HLF MYC

Column: 12864_2017_3719_MOESM9_ESM.xls-Book4_Dynamic_genes_WB_vs_RC-Unnamed_4
Caption: (BSMGs). Between WB and LD, 2,155 and 1,843 specific peaks were found, representing 2,846 (1,452/1,3**9**)  data 7. Different peaks related methylated genes among three breeds. (XLS 1836 kb)
Genes (47): SLC44A1 ELL2 NAA15 MAN1A1 CHD7 SOD3 SCN4B E2F6 SOWAHB GSK3A TXNDC15 IRGQ ANGPTL1 NDUFC1 ANGPTL2 TPM3 ZFP36L2 ARAP3 HBEGF MYOC RRBP1 TMEM100 C1QA CCDC80 CCDC8 MRPL3 HSPA2 FZD7 DUSP10 FASN ENG RTL6 BTG2 ATG4D DTNBP1 DCUN1D5 NFIL3 COL6A1 DDX23 EHD2 JUNB CD14 EGR1 TGFBR2 NUS1 PKD1 FBXW4

Column: 12864_2017_3719_MOESM9_ESM.xls-Book4_Dynamic_genes_WB_vs_RC-Unnamed_5
Caption: (BSMGs). Between WB and LD, 2,155 and 1,843 specific peaks were found, representing 2,846 (1,452/1,3**9**)  data 7. Different peaks related methylated genes among three breeds. (XLS 1836 kb)
Genes (116): COL4A1 MYOC THSD1 ELOVL1 COL5A1 CAPN15 CITED2 N4BP3 CORO2B FGL2 RAPH1 MAML1 SERPINE1 TMEM43 ITGA5 HARS1 ACKR3 PGF INSIG1 ECHDC2 RIC3 JAG1 TRIM47 CSRNP1 LRP6 SEMA6A CPXM1 NPR1 KLF4 PODXL2 CD34 FOXO1 ABLIM1 SERPINH1 NFIL3 CTU1 JUNB PEAR1 SOBP ROBO4 TAL1 COL6A2 SOD3 APOE IL10RA TMEM100 OAF RALB HES1 CDK12 DLGAP4 BEST3 PLK2 CCN2 LMF2 MEX3C FOXO3 FBXO32 CD14 COL14A1 THBS1 KAT6A SH2B3 RAB20 C2CD2 ISLR GBP1 ADM TET2 FAM171A1 TBX3 KIRREL1 C1QTNF2 SFRP2 ARID5B C1QC FZD7 RTL6 LBX1 CD248 EGR1 CCN1 RGL1 ANGPTL2 EP300 AEBP1 B4GALT5 MXRA8 FBLN5 OLFML1 HEXIM2 PLEKHO2 ADAMTS15 COLGALT1 ACVR2B C1R NRIP1 CST6 GALNT16 EHD4 ZFP36L2 ACAA1 OLFML3 EFNA1 YJU2B GIMAP1 RUNX1T1 ICAM1 HSPA2 MAP1B RHOJ C1QA IKZF5 MTSS1 MMP14 THY1

Column: 12864_2017_3719_MOESM9_ESM.xls-Book4_Dynamic_genes_WB_vs_RC-Unnamed_6
Caption: (BSMGs). Between WB and LD, 2,155 and 1,843 specific peaks were found, representing 2,846 (1,452/1,3**9**)  data 7. Different peaks related methylated genes among three breeds. (XLS 1836 kb)
Genes (171): ABLIM1 KMT2D PLEKHO2 ARHGAP21 ELL2 ADGRF5 KLF4 NDUFC1 HARS1 MYOC JUNB ICAM1 EFNA1 ADAMTS15 FMOD GIMAP1 COLGALT1 DAB2 SERPINH1 COL6A2 ANGPTL2 OAF KIRREL1 TFPT ZFP36L2 MEX3C MIDN RAPH1 NPR1 CDK12 ITPKC TRIM47 DENND5A C1QA GRB10 NR2F2 OLFML1 ACVR2B NFIL3 IKZF5 PEAR1 B4GALT5 EHD2 SOD3 MAML1 AEBP1 RAB20 CST6 CPXM1 COL6A3 KLB RRBP1 COL6A1 MXRA8 BTG2 TMEM100 CCN1 FAM171A1 NRIP1 ADM FBXW4 TMEM43 E2F6 MRPL3 PLK2 THBS1 ECHDC2 TBX3 APOE ACAA1 SCN4B SEMA6A IL10RA YJU2B SH2B3 DDX23 COL5A1 ANGPTL1 TXNDC15 SFRP2 CD248 DLGAP4 ELOVL1 CD14 RTL6 LONRF1 PKD1 N4BP3 SOBP INSIG1 AFF4 CD34 C1QTNF2 CSRNP1 RHOJ CORO2B FOXO3 MAP1B PGF PCF11 THY1 PODXL2 TGFBR2 DTNBP1 RUNX1T1 HBEGF SETD1B TAL1 C2CD2 OLFML3 C1QC ITGA5 MAN1A1 TRAK1 RGMA VPS51 QRICH1 RGL1 GALNT16 LRP6 EMILIN2 CCN2 JAG1 ENDOD1 FBLN5 THSD1 ARHGAP23 FBXO32 ATG4D HEXIM2 FJX1 NID2 FASN ARAP3 ENG CCDC80 BCAM GSK3A RALB ROBO4 EHD4 DCUN1D5 HEG1 SERPINE1 BEST3 MMP14 PPP1R3F LMF2 COL14A1 CCDC8 NUS1 NDUFV3 TPM3 GBP1 EP300 CITED2 COL4A1 CAPN15 EGR1 MTSS1 DUSP10 FZD7 SLC44A1 FOXO1 TACC1 FGL2 IRGQ NAA15 AOC3 KAT6A C1R

Column: 12864_2017_3719_MOESM9_ESM.xls-Book4_Dynamic_genes_WB_vs_RC-Unnamed_7
Caption: (BSMGs). Between WB and LD, 2,155 and 1,843 specific peaks were found, representing 2,846 (1,452/1,3**9**)  data 7. Different peaks related methylated genes among three breeds. (XLS 1836 kb)
Genes (40): EGR1 FBXW4 SCN4B ATG4D BTG2 MYOC CCDC8 TGFBR2 ELL2 C1QA MRPL3 TPM3 NUS1 DLG1 TMEM100 ANGPTL2 PKD1 ARAP3 DCUN1D5 EHD2 SLC44A1 ZFP36L2 NFIL3 TXNDC15 JUNB FASN PAFAH1B1 AASDH SOD3 HSPA2 ENG IRGQ HBEGF E2F6 NDUFC1 ANGPTL1 DUSP10 COL6A1 CCDC80 DTNBP1

Column: 12864_2017_3719_MOESM9_ESM.xls-Book4_Dynamic_genes_WB_vs_RC-Unnamed_8
Caption: (BSMGs). Between WB and LD, 2,155 and 1,843 specific peaks were found, representing 2,846 (1,452/1,3**9**)  data 7. Different peaks related methylated genes among three breeds. (XLS 1836 kb)
Genes (56): COL14A1 CD248 CTU1 ICAM1 CD14 AKAP13 CST6 ROBO4 C1QTNF2 PLK2 SOD3 SLC49A3 APOE GBP1 C1QC EFNA1 NPR1 FBXO32 COLGALT1 SERPINE1 JUNB ISLR LDOC1 LBX1 ABLIM1 OLFML3 HARS1 THY1 FOXO1 ACAA1 RAB20 TRIM47 ITGA5 ECHDC2 KIRREL1 C1R RUNX1T1 ZFP36L2 B4GALT5 ADM MTSS1 SFRP2 FBLN5 COL5A1 NFIL3 CPXM1 LMF2 TMEM100 THBS1 HEYL ACVR2B C1QA MYOC AEBP1 HES1 INSIG1

Column: 12864_2017_3719_MOESM9_ESM.xls-Book5_Specific_genes_RC_vs_LD-Unnamed_4
Caption: (BSMGs). Between WB and LD, 2,155 and 1,843 specific peaks were found, representing 2,846 (1,452/1,3**9**)  data 7. Different peaks related methylated genes among three breeds. (XLS 1836 kb)
Genes (404): SDR16C5 GCLM SOWAHB ID1 PRPF31 RBM45 DDRGK1 ANKRD49 ANXA2R TUFM WDR45 PLXNA3 CD9 MAP4 NQO1 SNX27 POLE3 ZNF672 BIN1 SRSF1 OXSM TIMM8A MRFAP1 STX11 FEM1B GPS2 SCN4A PPAN RGCC EFNB2 DCHS1 ZBED5 MTDH NDUFA8 RABAC1 AUP1 TXLNB PRPSAP1 MAPK4 H1-10 TYSND1 SFRP2 MAP1LC3B ARL1 MACROH2A1 BCAM TBCD THRA TBCB MXD4 GNAS ACOT6 NELFCD GRB2 MIEN1 SYNPO2L IKBIP SUN2 MAP6 ACADS SIAH2 MIB1 MACROD1 TSHZ2 MYOD1 UTP18 AMOT HSF2BP RNF7 GSTK1 LOX TSPYL2 DPCD KLHL28 TRARG1 COX6A2 MGAT3 OAF CCN2 PLEKHH3 ALDOC LENG8 BRWD3 VPS37B GORASP2 FOLR2 DDX23 LENG1 DMRT2 HNRNPF ECHS1 DRAP1 RHOC C3AR1 CAVIN4 NOP14 GSE1 CTSZ HSF4 STRBP NOLC1 NAMPT CHST7 PPP1R3F GALNT15 DNAJC21 FAS HSPBAP1 MAN1A1 PSMD13 IRX3 PET100 FZD4 GGNBP2 MEOX1 DCAF7 ACLY TSPO PLAAT3 B3GAT3 LAMTOR2 BGN TBC1D14 AVPI1 PHPT1 PREB SLC38A3 KIAA1143 PNMT LTA4H LMOD2 NARF MUS81 VKORC1L1 PER1 SNAPIN BRD4 SOX17 WIPI2 CSRP1 TRIM26 AGPAT1 CRKL RAD23B AK1 CNTFR TCEAL8 GET3 PHF23 FOLR1 ELOB DEK PLK2 MYLK2 HCFC1R1 SPR MYO18A PTGES3 TMED5 FEM1A MRPS25 ZFAND2B RILPL2 SNCG CLCN1 UNC45B RADIL SGCA LTBR SRP68 PTPN21 MAX EIF4E C19orf53 SHOC2 PEBP4 NTN4 CD63 DTX1 TKT ATP1B4 AGAP3 ATXN7 TRIP12 KCNC1 NUDT4 YKT6 PLA2G12A HR THOP1 MAP2K2 LAMP1 AEBP1 NDUFA10 BRMS1L ATF5 PPARD ANGPTL4 FH AKT2 SLC25A20 FASTK ADAMTS4 ZCCHC9 IFFO1 PDCD5 PRMT1 MYO18B TCEAL2 TRIM72 PTRH2 CCNYL1 TSG101 POFUT4 RAB1B SOD2 SFRP5 RNF128 ACBD6 DESI2 PYGL C1orf50 BCKDHB MFGE8 MRPL17 TADA2B PLIN1 MARCKS TCF15 ATP5F1D HOXA5 TRIM47 TIMM21 PDCL3 AIP CLIC5 FASN TESK1 MDH2 SPAG7 ALKBH7 SLC16A3 PPP1R3B MLXIPL EMC6 BRPF1 GATAD2B ZNF608 CA3 PSMG1 AOC3 WSB2 ST3GAL1 ANKRD40 MTFMT MPND HSPB7 ACSS2 RNF11 COPS9 DARS1 USP2 HMOX2 SAP18 MDK ARIH2 GOLIM4 CNN3 CACNG1 ECI1 CAV2 FRZB FUNDC1 MOB3A PNPLA2 MED9 SCN2A HOXD3 PALLD MEMO1 RAB11A LUC7L ELOVL6 SYPL2 RUSC1 SCAMP2 SF3A3 TWIST2 RPL31 S100A16 STK25 NRARP EID1 DCTN3 ARPC3 SPRY4 BAG3 NDUFS3 CD151 ZC3H14 ACSM5 CAMLG HDGF EDNRB TUBGCP6 PRKAG3 TAMALIN ADAMTS15 SAE1 ZNF428 CEACAM16 NCK2 STRIP2 ECHDC3 MCFD2 SLC25A29 RTP3 HPS4 CLDN12 TMEM59 CZIB MRPL9 PALS1 DYNLL2 ZNF697 GLUD1 AIFM1 LRRC20 KLHDC2 CRAMP1 POLR2F NUDCD2 NUP153 PCOLCE TNPO3 GCHFR TBX3 C1orf115 RCN2 CIB1 YAP1 SLC35E4 PLIN4 SPSB4 PRPF19 MYH7B FZD7 CRLS1 PKD1 CACNA1S SOX11 GPT RETSAT NFATC1 ABL1 SFRP1 TSR3 PDAP1 LRP11 PSMD6 ARPC5L DGAT1 PPP1CC KLHL40 FIBIN MAP3K11 PVR SCAF4 CD248 DYNLRB1 NR1H2 SRSF9 MEOX2 ACTC1 IFITM1 NUAK1 SLC35F5 MAPKAPK2 ANPEP ARHGAP27 TNS1 HTATIP2 B3GNT3 BCAS2 FOS PTTG1IP VASN VASH2 STX4 CLTC TUBB4B GATAD2A UCP3 SBK1 POLR3D LITAF CXCL12 DOHH PITX3 TGFB3 ACTR2 PGRMC1 TASOR TNC
